Paper: PMC8647082
Source: Rummagene, which extracts columns of genes from supplementary tables. Genes are given as human symbols even where the study used another organism, and not in the table's order.

Column: DataSheet1.docx-0-Gene_Symbol
Caption: Click here for additional data file
Genes (200): ABCA1, ABI1, ACVR1B, ACVR2A, ADGRE1, ADM, ADORA2B, ADRM1, AHR, APLNR, AQP9, ATP2A2, ATP2B1, ATP2C1, AXL, BDKRB1, BEST1, BST2, BTG2, C3AR1, C5AR1, CALCRL, CCL17, CCL2, CCL20, CCL22, CCL24, CCL5, CCL7, CCR7, CCRL2, CD14, CD40, CD48, CD55, CD69, CD70, CD82, CDKN1A, CHST2, CLEC5A, CMKLR1, CSF1, CSF3, CSF3R, CX3CL1, CXCL10, CXCL11, CXCL6, CXCL8, CXCL9, CXCR6, CYBB, DCBLD2, EBI3, EDN1, EIF2AK2, EMP3, EREG, F3, FFAR2, FPR1, FZD5, GABBR1, GCH1, GNA15, GNAI3, GP1BA, GPC3, GPR132, GPR183, HAS2, HBEGF, HIF1A, HPN, HRH1, ICAM1, ICAM4, ICOSLG, IFITM1, IFNAR1, IFNGR2, IL10, IL10RA, IL12B, IL15, IL15RA, IL18, IL18R1, IL18RAP, IL1A, IL1B, IL1R1, IL2RB, IL4R, IL6, IL7R, INHBA, IRAK2, IRF1, IRF7, ITGA5, ITGB3, ITGB8, KCNA3, KCNJ2, KCNMB2, KIF1B, KLF6, LAMP3, LCK, LCP2, LDLR, LIF, LPAR1, LTA, LY6E, LYN, MARCO, MEFV, MEP1A, MET, MMP14, MSR1, MXD1, MYC, NAMPT, NDP, NFKB1, NFKBIA, NLRP3, NMI, NMUR1, NOD2, NPFFR2, OLR1, OPRK1, OSM, OSMR, P2RX4, P2RX7, P2RY2, PCDH7, PDE4B, PDPN, PIK3R5, PLAUR, PROK2, PSEN1, PTAFR, PTGER2, PTGER4, PTGIR, PTPRE, PVR, RAF1, RASGRP1, RELA, RGS1, RGS16, RHOG, RIPK2, RNF144B, ROS1, RTP4, SCARF1, SCN1B, SELE, SELENOS, SELL, SEMA4D, SERPINE1, SGMS2, SLAMF1, SLC11A2, SLC1A2, SLC28A2, SLC31A1, SLC31A2, SLC4A4, SLC7A1, SLC7A2, SPHK1, SRI, STAB1, TACR1, TACR3, TAPBP, TIMP1, TLR1, TLR2, TLR3, TNFAIP6, TNFRSF1B, TNFRSF9, TNFSF10, TNFSF15, TNFSF9, TPBG, VIP
